Paper: PMC5650380
Gene lists read by software from the paper's tables and supplementary files (Rummagene). Names were converted to human gene symbols, whatever the organism studied; row order is not kept.

Column: oncotarget-08-74806.nxml--Autoantigens
Caption: expressed and purified 28 of the 45 candidates for further ELISA assays (Supplementary Figure **1**)  Positive numbers and rates for 28 antigens in OSF and Healthy serum samplesHealthyPTMACALRGORASP1AAMPDTNBP1ZNF428NASPNOL3CLUAP1RBPJUBL7PAF1NACAGAGE10CHAC2PTMSGAGE8NFU1TERFZIPFAM188AHLA-DMBMYLKANP32AGAGE1SETRWDD1UBQLN1CCDC97
Genes (27): NACA, DTNBP1, HLA-DMB, PTMS, AAMP, PTMA, CALR, IFT38, ANP32A, NOL3, GAGE10, PAF1, RWDD1, ZNF428, UBQLN1, NFU1, NASP, GORASP1, MYLK, SET, CHAC2, GAGE1, RBPJ, GAGE8, UBL7, CCDC97, MINDY3
